Paper: PMC8301621
Gene lists read by software from the paper's tables and supplementary files (Rummagene). Names were converted to human gene symbols, whatever the organism studied; row order is not kept.

Column: pone.0255311.s002.docx-0-Official_Symbol
Caption: targeted sequencing, and adopted systematic analysis to deeply mine genetic factors related to hypertension (**S1 Table**)  Targeted sequencing genes.(DOCX)  Click here for additional data file
Genes (49): REN, THOP1, ADRA2C, CPA3, ACE, ADRA2A, DRD1, ACE2, PNMT, ADRA1D, ADRB3, ADRA2B, EMILIN1, NLN, MAOA, MAS1, MME, DDC, DRD4, GNAS, MTR, CTSG, TFB1M, ADRB1, AGTR2, ADRB2, GNB3, COMT, AGT, LNPEP, CTSA, CMA1, ANPEP, DNMT1, NFE2L1, GRK4, TH, ADRA1B, AGTR1, MTHFR, DRD5, TFB2M, DRD2, ENPEP, ADRA1A, DBH, MTRR, TFAM, DRD3
